Paper: PMC3288078
Gene lists read by software from the paper's tables and supplementary files (Rummagene). Names were converted to human gene symbols, whatever the organism studied; row order is not kept.

Column: pone.0032306.s010.docx-0-Gene
Caption: region. In silico TATA box core promoter analysis of these genes was also included [**Table S7**]  MatchInspector in silico TATA Box finding. Tables show the results of in silico TATA box finding in the subset of up- and down-regulated genes upon LPS stimulation in a distance of −150 bp/+50 bp of RefSeq gene annotated TSS. Gene symbol, Position of the TATA box from 5′UTR in base pairs (bp), gene strand direction (+, forward; −, reverse), promoter sequence (Lowercase DNA sequence letters: promoter area (Upstream 5′UTR), Uppercase DNA sequence: 5′UTR; and Underlined and in bold: TATA box sequence), TATA box category (VTATA.01: gTATAAAa, VTATA.02: ctATAAAA), and matrix similarity (cut off ≥0.9). (MatchInspector, Genomatix).(DOCX)  Click here for additional data file
Genes (14): XCL1 CXCL1 CCL20 CCL13 CCL23 CCL15 CCL7 CCR1 CCL3 CX3CL1 CCL5 CCL18 CXCL11 XCL2

Column: pone.0032306.s010.docx-2-Gene
Genes (6): IFNK IFNA8 IFNE IFNG IFNW1 IFNB1

Column: pone.0032306.s010.docx-3-Gene
Genes (20): CCN2 STAT5A RASGEF1B SLC43A2 LIF CD69 PPP1R15A PLEK RNF144B MAP3K8 GCH1 BCL2A1 TNFSF9 TWIST1 TXNDC11 KYNU JUNB PTGS2 TNF EREG

Column: pone.0032306.s004.docx-0-Gene_symbol
Caption: and 26 down-regulated genes (for a complete list of up and down-regulated genes see **Table S1**)  List of all genes that were significantly up- or down-regulated by a fold change of ≥+/−2. A) Listing of all increased genes with a fold change due to the LPS treatment ≥2. Table shows gene symbol (RefSeq hg19), P-value (student's t-test); fold change due to LPS stimulation and gene name (RefSeq hg19). B) Listing of all decreased genes with a fold change due to the LPS treatment ≥−2. Table shows gene symbol (RefSeq hg19), P-value (student's t-test); fold change due to LPS stimulation and gene name (RefSeq hg19).(DOCX)  Click here for additional data file
Genes (103): ZC3H12A EBI3 CXCL1 HIVEP2 IL1A CD274 TNFAIP8 DUSP1 SERPINE2 IER3 NLRP3 DLL4 GEM PSTPIP2 SOCS3 TRAF1 BTG2 PTGS2 STAT5A TNIP1 PLK3 IL18R1 TNIP2 NOCT CD40 STK26 BCL2A1 PNRC1 GPR132 CXCL2 CCN2 TNFAIP3 E2F7 IL7R MARCKS GIMAP5 KYNU CD83 HCAR2 PDE4B GCH1 RNF144B EHD1 CFLAR ZBTB10 CD44 TNFAIP2 NECTIN3 LAMP3 TIFA IRAK2 SERPINB2 CXCL3 NFKBIA GRAMD2B MAP3K8 PMAIP1 PLAU RASL11A BIRC3 STX11 TNF TNFAIP6 ABTB2 SDC4 IL23A WTAP OLR1 KCNA3 FOSL2 NR4A3 ICAM1 RIPK2 GBP2 RNF19B PPP1R15A CCL4 CXCL8 CCL20 DENND5A NFKBIZ ATP2B1 ICAM4 TXNDC11 REL MCOLN2 PXDC1 RASGEF1B CCL18 KCNN2 CD69 EREG NFKB1 DDIT4 PLEKHF2 CCL1 LIF SOD2 PTX3 ITGB8 PTGER4 PELI1 ADORA2A

Column: pone.0032306.s004.docx-1-Gene_symbol
Genes (72): TWIST1 DRAM1 B4GALT5 SLC7A2 GADD45A PDSS1 PIM2 ATP1B1 NAV3 SLC43A2 CLDN1 TBC1D10A B3GNT5 DUSP2 STAT4 CRIM1 NFKB2 LCP2 TP53BP2 CBR3 ETS2 NAMPT WT1 IL1R1 GPR84 MSC GFPT2 MFSD2A RAP2C JUNB PERP ARL5B F3 TNFSF9 RHOF KLF7 NFE2L2 PLAGL2 RASSF5 HIVEP1 LONRF1 OGFRL1 NINJ1 JDP2 DUSP16 CSF1 CCL22 XBP1 USP12 KANK1 KLF6 ACSL1 N4BP2L1 CYRIA CNKSR3 PLEK PDP1 TNFRSF9 TP53INP1 ARRDC3 PTGER2 SERPINB9 RPL35 SAT1 PIM1 GBP3 SLAMF7 ETV3 USP53 SLC39A14 TRIP10 IL1B

Column: pone.0032306.s004.docx-2-Gene_symbol
Genes (26): HERPUD1 PDP2 RNF168 CHAMP1 ARL4C ZNF557 GPR65 HHEX SPRY2 PDIK1L ARHGEF3 ATG16L1 USP2 TIGD2 ZNF627 FRAT1 CNEP1R1 ARHGAP12 IMP3 NRROS C16orf54 LPAR6 SLC30A1 CEBPA FAM78A CCR1
